Source: Rummagene, which extracts columns of genes from supplementary tables. Genes are given as human symbols even where the study used another organism, and not in the table's order.

Genes (136): ADAM8, ADIPOQ, ADM, ADSS1, AK4, ALPL, AQP3, ARG2, ASB2, BNIP3, C5AR1, CA4, CADM3, CARD11, CASS4, CCBE1, CCL4, CCR1, CCRL2, CD14, CD177, CD209, CD300LB, CD300LF, CD80, CD86, CHI3L1, CHL1, CSF2RB, CSF3R, CSRNP1, CXCL1, CXCL6, CXCR2, CYP26B1, CYP2E1, CYP4F2, CYTIP, DNAAF10, DOK2, DUSP1, DUSP5, EGLN3, EPHA3, EPHB3, F3, FGD2, FGF23, FGR, FMOD, GADD45B, GASK1B, GATM, GCNT2, GLRX, GPR35, GRINA, GSDMC, HDC, HK3, HPX, HSPB1, HTRA4, IER3, IFIT1, IFITM1, IL17RA, IL1R2, IL1RN, IL33, IL36G, IL7R, ISG20, KCNJ10, LCN2, LGR5, LILRA5, LILRB3, LTB4R, MAMDC2, MARCKSL1, MATK, MCOLN2, MEFV, MT1E, MT1H, MXD1, NDRG1, NFIL3, NFKBID, NR4A3, NTPCR, NTS, OASL, OLFM4, OLR1, OSM, PENK, PGF, PIEZO2, PRG4, PTAFR, PYGL, RAB44, RCAN1, RETN, RETNLB, RGS1, RIPOR2, RSAD2, S100A9, SAMSN1, SELL, SELP, SLC15A3, SLC16A3, SLC25A48, SLC2A1, SLFN12L, SLPI, SMOX, SOCS3, SRGN, STEAP4, TBC1D16, TIMP1, TLR9, TMEM132E, TMEM273, TMPRSS2, TNFAIP6, TNFSF14, TNXB, TREM1, TWIST2, VEGFA
Column: pone.0159716.s013.xls-Sheet0-Symbol
Caption: is responsible in activating the biological answer in either the tumor or the host (**S4**)  8h CD44 treatment mouse genes.(XLS)  Click here for additional data file

Genes (29): ABI3BP, ARSI, CERS4, CGNL1, CYGB, EFNB3, EPHB3, FBXL16, FLRT3, HHLA1, HSPA6, ID3, INHBA, LAMC2, LDB3, NGFR, PAGE5, PCDHB5, PLCXD3, PLD5, PRDM1, PTGS2, RASSF2, SPNS2, SPON2, SULT1B1, TIAM1, VAT1L, VWA5A
Column: pone.0159716.s014.xls-4h-Symbol; pone.0159716.s014.xls-4h-Ensembl
Caption: significantly differentially expressed genes were observed after treatment with the IgG4 antibody (Fig 1B, **S5**)  CD44-IgG4 treatment human genes.(XLS)  Click here for additional data file

Genes (12): CA9, CALHM5, DMD, HSPA6, IFI6, LITAF, MUC1, MX1, PCSK9, PRSS1, SERINC2, SETBP1
Column: pone.0159716.s014.xls-8h-Symbol; pone.0159716.s014.xls-8h-Ensembl
Caption: significantly differentially expressed genes were observed after treatment with the IgG4 antibody (Fig 1B, **S5**)  CD44-IgG4 treatment human genes.(XLS)  Click here for additional data file

Genes (36): ABI3BP, ATP1A3, BCAS1, CCDC152, CCNA1, CNKSR1, CNTN1, CPNE7, DMBT1, EEF1A2, EGLN3, EGR1, FAM133A, FBXL16, GALNT14, ICAM4, IFNLR1, KISS1, KRT81, KRTAP2-1, LLGL2, MUC15, NNMT, PDE4B, PRRX1, PRSS1, RCSD1, SCARA3, SERPINB5, SLAMF7, SPOCK3, TEK, THBS2, TMPRSS2, UNC5B, VAT1L
Column: pone.0159716.s014.xls-168h-Symbol
Caption: significantly differentially expressed genes were observed after treatment with the IgG4 antibody (Fig 1B, **S5**)  CD44-IgG4 treatment human genes.(XLS)  Click here for additional data file

Genes (36): ABI3BP, ATP1A3, BCAS1, CCDC152, CCNA1, CNKSR1, CNTN1, CPNE7, DMBT1, EEF1A2, EGLN3, EGR1, FAM133A, FBXL16, GALNT14, ICAM4, IFNLR1, KISS1, KRT81, KRTAP2-3, LLGL2, MUC15, NNMT, PDE4B, PRRX1, PRSS1, RCSD1, SCARA3, SERPINB5, SLAMF7, SPOCK3, TEK, THBS2, TMPRSS2, UNC5B, VAT1L
Column: pone.0159716.s014.xls-168h-Ensembl
Caption: significantly differentially expressed genes were observed after treatment with the IgG4 antibody (Fig 1B, **S5**)  CD44-IgG4 treatment human genes.(XLS)  Click here for additional data file

Genes (88): ABTB2, ANO9, BCL3, BIRC3, CCL20, CCNT1, CD83, CEBPD, CFB, CITED4, CLDN1, COXFA4L3, CSF1, CSF2, CSF3, CX3CL1, CXCL10, CXCL11, CXCL8, DAPK1, DDIT4, EBI3, EFNA1, EHD1, ELF3, FAM133A, FLG, GBP1, GBP2, GBP3, GBP4, HLA-B, HSPA6, IDO1, IFNGR2, IL11, IL15, INAVA, IRAK2, IRF1, JAK3, JUNB, KCNQ4, KYNU, LIMD2, LRRC32, LTB, MAP3K8, METRNL, MMP13, MMP9, MPZL3, NFKB2, NFKBIE, NFKBIZ, NINJ1, NR4A1, NR4A2, NTSR1, NUAK2, OSR1, PALM, PDE4B, PELI1, PIM3, PPP4R4, PRSS1, PTGS2, PTK2B, PTX3, RASD1, RELB, RGS2, RHOF, RRAD, SAT1, SLC12A7, SLC43A2, SLIT2, STAT5A, TAOK1, TCIM, TIFA, TLR2, TNFRSF9, TRAF1, ZC3H12A, ZKSCAN8
Column: pone.0159716.s012.xls-Sheet0-Symbol
Caption: of genes driving the predicted activation of the immune response can be found in **S3**  8h CD44 treatment human genes.(XLS)  Click here for additional data file

Genes (90): ABTB2, ANO9, APOL3, BCL3, BIRC3, CCL20, CCNT1, CD83, CEBPD, CFB, CITED4, CLDN1, COXFA4L3, CSF1, CSF2, CSF3, CX3CL1, CXCL10, CXCL11, CXCL8, DAPK1, DDIT4, EBI3, EFNA1, EHD1, ELF3, FAM133A, FLG, GBP1, GBP2, GBP3, GBP4, HLA-B, HSPA6, ICOSLG, IDO1, IFNGR2, IL11, IL15, INAVA, IRAK2, IRF1, JAK3, JUNB, KCNQ4, KYNU, LIMD2, LRRC32, LTB, MAP3K8, METRNL, MMP13, MMP9, MPZL3, NFKB2, NFKBIE, NFKBIZ, NINJ1, NR4A1, NR4A2, NTSR1, NUAK2, OSR1, PALM, PDE4B, PELI1, PIM3, PPP4R4, PRSS1, PTGS2, PTK2B, PTX3, RASD1, RELB, RGS2, RHOF, RRAD, SAT1, SLC12A7, SLC43A2, SLIT2, STAT5A, TAOK1, TCIM, TIFA, TLR2, TNFRSF9, TRAF1, ZC3H12A, ZKSCAN8
Column: pone.0159716.s012.xls-Sheet0-Ensembl
Caption: of genes driving the predicted activation of the immune response can be found in **S3**  8h CD44 treatment human genes.(XLS)  Click here for additional data file

Genes (17): CALCA, CCL5, CXCL10, IL10, IL13, IL15, IL17A, IL1RN, IL2, IL3, IL4, IL5, IL6, IL7, IL9, TNF, VEGFA
Column: pone.0159716.s017.xlsx-p-values_of_main_effects_in_sta-Analyte
Caption: Further statistical analysis identified significant effects associated to the factors species, compound and time (**S8 Table**)  Statistical analysis of Luminex data.(XLSX)  Click here for additional data file

Paper: PMC4963023
